Gene lists read by software from the paper's tables and supplementary files (Rummagene). Names were converted to human gene symbols, whatever the organism studied; row order is not kept.

Genes (7): ID2, CYP26A1, CLIC3, RALGPS1, FGD3, RWDD2A, PPP1R3C
Column: medscimonit-26-e923517.nxml--Gene_symbol
Caption: Based on the significant prognostic value of FGFR**2**  Top 10 upregulated genes in MCF-7 treated with FGFR2 siRNABPIFA4PCLIC3RALGPS1RWDD2ACYP26A1ID2FGD3RN7SKPPP1R3C

Paper: PMC7236589
